Paper: PMC8176258
Gene lists read by software from the paper's tables and supplementary files (Rummagene). Names were converted to human gene symbols, whatever the organism studied; row order is not kept.

Column: jcav12p3862.nxml--Types_of_lung_cancer_vs_lung; jcav12p3862.nxml--GATAs
Caption: Table **2**  The prognostic values of GATAs in different pathological subtypes lung cancer (Kaplan-Meier plotter)CasesGATA1Squamous cell carcinomaGATA2GATA3GATA4GATA5GATA6
Genes (6): GATA4 GATA6 GATA1 GATA2 GATA3 GATA5
